Paper: PMC13625398
Source: Rummagene, which extracts columns of genes from supplementary tables. Genes are given as human symbols even where the study used another organism, and not in the table's order.

Column: 11658_2026_988_MOESM6_ESM.xls-S1-Supplementary_Table_S1_283_druggable_genes_showing_a_causal_association_with_AIS_through_mendelian_randomizatio_analysis
Genes (281): ABAT, ABCC10, ABCC4, ABL2, ACP2, ACP5, ACVR2A, ADAM23, ADAMTS17, ADAMTS6, ADGRE3, ADH5, ADRB1, AKR1C1, AKT1, ALOX5AP, AOAH, ARSA, ATP2A3, BLK, BRPF3, BST1, BTN3A2, C4A, C4B, C8G, CACNA1H, CAMK1D, CAMK4, CAMKK2, CARM1, CASP7, CATSPER1, CBLN3, CBR1, CBR3, CCL28, CCR5, CCR8, CD14, CD164, CD226, CD300LB, CD302, CDA, CDK10, CDK13, CHIT1, CHST10, CISD1, CLCF1, COL17A1, COL26A1, COL6A2, CRHR2, CSNK1G1, CSNK1G3, CTSB, CTSC, CTSZ, CXCL16, CYP2D6, DAGLB, DAPK1, DCLK2, DDOST, DDR1, DEAF1, DHRS13, DKK3, DRAXIN, EDAR, EGLN1, EIF2AK2, EMID1, ENPP5, ERBB3, FAM20C, FCER1A, FCGR2B, FDFT1, FES, FKTN, FST, FSTL1, FXYD2, GALNS, GANAB, GFPT1, GGCX, GGPS1, GHRL, GPR146, GREM2, GRIK3, GRN, GSR, GSTM1, GSTO2, GUCY1A1, GUCY2C, GUSB, GZMA, H1-0, H1-2, H4C8, HABP4, HCAR3, HKDC1, HLA-C, HLA-DPA1, HLA-DQA2, HMGCR, HSD17B1, HSPG2, IFNL1, IGFBP2, IL12RB1, IL1RAP, IL33R, ITGA1, ITPR3, JAM3, KALRN, KBTBD2, KBTBD7, KCNB1, KCNJ15, KCNK7, KCNQ5, KDM1B, KHK, KLHL2, KLRD1, LAMC1, LCN2, LILRA1, LILRA5, LILRA6, LILRB5, LOXL2, LTA, LTBP4, LY9, LY96, LYZ, MAK, MANBA, MANF, MAP3K11, MAP3K13, MAP3K2, MAPK14, MAST3, MATK, MATN2, MCL1, MERTK, METAP2, MGAM, MLX, MPO, MPZL3, MSR1, MUC4, MYO3B, NAMPT, NAXE, NEK1, NENF, NFKB1, NOD2, NOS3, NOTCH2, NPC1, NPPA, NR1H3, NR2F6, NRG1, NTNG1, OXSR1, P2RX1, P2RX4, P2RX7, PAK1, PCYOX1, PCYOX1L, PEPD, PIK3C2A, PIK3C2B, PIK3C3, PKD2, PKN3, PLA2G6, PLAA, PMP22, PPARG, PPIG, PRADC1, PRCP, PRKCZ, PRTN3, PSMA4, PSMB5, PSMG3, PTGDR, PTGFRN, PTK2, PTK2B, PTK7, PTPN2, PTPRA, QPCT, RBBP9, RIOK1, RLN2, RNASE6, RNPEP, RTN4, RYR2, S100B, S1PR4, SCGB1C1, SCN9A, SCP2, SERPINB2, SFRP2, SFTPD, SIGMAR1, SIK1, SLAMF7, SLC12A1, SLC12A2, SLC19A1, SLC2A5, SLC6A12, SLC9A1, SLCO3A1, SLCO4C1, SLK, SMAD3, SMG1, SMPD2, SNAP23, SNAP29, SNCA, SOAT1, SOAT2, SPOCK2, SSR1, ST3GAL4, STK17A, TAS1R3, TEX14, TG, TGFBR1, TGM1, TLR4, TMEM123, TMEM9B, TMIGD2, TNFRSF14, TNFSF13B, TPBG, TRIB3, TRPM4, TSSK6, TUBB, TWSG1, VCP, VDR, VEGFA, VIM, VMO1, WDR1, WEE1, XBP1, XCL1, XCL2, YWHAG, ZP3

Column: 11658_2026_988_MOESM6_ESM.xls-S2-Supplementary_Table_S2_1971_DEGs_were_identified_between_the_control_and_AIS_groups_in_the_training_datasets
Genes (1955): AARSD1, AASDH, ABCA1, ABCA5, ABCF2, ABCG1, ABHD10, ABHD11, ABHD14A, ABHD14B, ABHD4, ABHD5, ABHD6, ABLIM1, ABLIM3, ABTB1, ACACA, ACACB, ACAD8, ACAT1, ACIN1, ACOT4, ACOX1, ACP3, ACSL1, ACSL5, ACSM3, ACSS1, ACSS2, ACTN1, ACTR1B, ACTR5, ACY1, ACYP1, ADA, ADAM28, ADAM9, ADAMTS17, ADARB1, ADCK2, ADCY4, ADGRE3, ADGRG3, ADIPOR1, ADM, ADRA1D, ADSL, AFF4, AGMAT, AGPAT5, AGTR1, AHCTF1, AHR, AHSA1, AIP, AK2, AKAP7, AKR1B1, AKR7A2, ALDH18A1, ALDH2, ALG14, ALG3, ALG8, ALG9, ALKBH2, ALKBH3, ALKBH4, ALKBH7, ALKBH8, ALOX5, ANAPC5, ANAPC7, ANK1, ANKRD10, ANKRD16, ANKRD23, ANKRD33, ANKRD35, ANKRD36, ANKRD39, ANKRD46, ANPEP, ANTXR2, ANXA3, ANXA9, AP2A2, AP4B1, AP4E1, APAF1, APBA3, APBB1IP, APEX1, APEX2, APOBEC3A, APOBEC3F, APOC3, APOL3, APRT, APTX, AQP10, AQP12A, AQP9, ARF5, ARFRP1, ARG1, ARHGAP10, ARHGAP17, ARHGAP19, ARHGAP21, ARHGAP24, ARHGAP9, ARHGEF10, ARHGEF11, ARHGEF12, ARHGEF19, ARHGEF9, ARIH1, ARIH2, ARK2C, ARL15, ARL2, ARL2BP, ARL4A, ARMCX2, ARPC5, ARSA, ARSK, ARTN, ARV1, ASGR2, ASPSCR1, ASTE1, ATF2, ATF6, ATG16L1, ATG7, ATIC, ATM, ATP1A1, ATP1B2, ATP5F1D, ATP5MC1, ATP5MC3, ATP5PD, ATP5PF, ATP6AP2, ATP6V1F, ATP8B2, ATXN7L2, AXIN2, B3GALT4, B3GAT3, B3GNT5, B4GALT1, B4GALT5, B4GALT7, BACH1, BACH2, BAG1, BANF1, BASP1, BAZ1A, BAZ2B, BBS2, BBS4, BCAS4, BCAT1, BCAT2, BCCIP, BCL11A, BCL11B, BCL2A1, BCL2L12, BCL6, BCL7B, BCL7C, BCOR, BCS1L, BEX1, BIN1, BIRC2, BLK, BMP2K, BMP6, BMX, BNIP2, BNIP3L, BPHL, BPI, BRAF, BRCA1, BRD9, BRSK1, BRWD3, BSDC1, BTLA, BTNL3, BTNL9, BUD23, BYSL, BZW2, C1QBP, C1QTNF6, C1RL, C3AR1, C5AR1, CA1, CA2, CA4, CABLES1, CACNA1B, CACNA1E, CACNA1I, CACNB3, CALCOCO2, CAMK1, CAMK1G, CAPS, CARD11, CARF, CARHSP1, CASD1, CASK, CAVIN2, CBFA2T2, CBLB, CBLL1, CBR4, CCDC12, CCDC14, CCDC191, CCDC28B, CCDC34, CCDC50, CCDC66, CCL18, CCL7, CCND2, CCNK, CCNQ, CCPG1, CCR1, CCR7, CCS, CCT2, CCT3, CCT7, CD163, CD19, CD1C, CD2, CD200R1, CD247, CD248, CD320, CD3D, CD3E, CD40LG, CD52, CD55, CD58, CD6, CD7, CD72, CD79A, CD79B, CD81, CD8B, CD96, CDC14B, CDC25B, CDC42, CDC42EP1, CDK10, CDK2, CDK2AP2, CDK4, CDK5RAP1, CDK6, CDKAL1, CDKL3, CDKN1A, CDR2, CEACAM1, CEACAM4, CEACAM6, CEBPB, CEBPD, CENPB, CENPS, CEP135, CEP192, CEP68, CFDP1, CFLAR, CHCHD4, CHCHD5, CHCHD6, CHD1L, CHERP, CHI3L2, CHMP4A, CHRNB1, CHSY1, CHUK, CIAO2B, CIB1, CIRBP, CISH, CKAP4, CKS1B, CLASP2, CLCN6, CLEC1A, CLEC2D, CLEC4D, CLEC4E, CLIC4, CLIC5, CLN5, CLN8, CLPP, CLSTN3, CLYBL, CMIP, CNNM3, CNOT9, CNTNAP2, COG1, COG2, COL15A1, COL17A1, COL7A1, COLQ, COMMD4, COPE, COPS6, COPS7B, COPS9, COPZ1, COQ3, COQ5, COQ7, COQ8B, COQ9, CORO1B, CORO1C, COX11, COX5B, COX7C, COX8A, CPD, CPNE7, CR1, CREBBP, CREG1, CRELD1, CRELD2, CRIP2, CRISP3, CRISPLD2, CRYGS, CRYZL1, CSMD1, CSPP1, CSTA, CSTF3, CTBS, CTDP1, CTDSPL, CTNNA1, CTNNAL1, CTPS2, CTSG, CTSS, CTSZ, CTTN, CUTA, CXCL16, CXCR3, CXCR6, CXXC1, CYB5A, CYB5R1, CYB5R4, CYBRD1, CYC1, CYCS, CYFIP2, CYP1B1, CYP2C19, CYP2R1, CYP4F3, CYRIA, D2HGDH, DAAM2, DAD1, DAPK1, DAXX, DAZAP1, DBN1, DBNDD1, DBP, DBT, DCAF1, DCAKD, DCP2, DCPS, DCTD, DCTN4, DCTN5, DCUN1D2, DCXR, DDIT3, DDX1, DDX18, DDX24, DDX28, DDX31, DDX3X, DDX42, DDX50, DDX55, DDX56, DEGS1, DENND11, DENND1A, DENND2D, DET1, DEXI, DFFA, DFFB, DGCR6, DGUOK, DHPS, DHRS3, DHX33, DHX35, DIABLO, DIDO1, DIP2C, DISC1, DKC1, DLX3, DMAP1, DNAJA3, DNAJC17, DNAJC18, DNAJC3, DNAJC4, DNAJC9, DNASE1L3, DNM3, DNMT1, DOCK10, DOCK8, DOCK9, DOLPP1, DONSON, DPAGT1, DPEP3, DPH2, DPM3, DPYD, DRC2, DUS3L, DUS4L, DUSP1, DUSP14, DUT, DYNC2LI1, DYRK2, DYRK3, DYRK4, DYSF, E2F3, E2F5, EBAG9, EBNA1BP2, EBP, ECE1, ECH1, ECHDC2, ECHDC3, ECHS1, EDARADD, EDF1, EEF1D, EEF1G, EEF2, EEF2K, EFNA4, EGFLAM, EGR1, EIF1B, EIF2AK1, EIF2AK2, EIF2B1, EIF4B, EIF4G3, EIPR1, ELAC1, ELAVL1, ELOVL5, ELP4, EMG1, EMILIN2, EMP3, ENDOG, ENO3, ENTR1, EOMES, EP400, EPHA1, EPHA4, EPHB4, EPHX2, EPM2AIP1, EPOR, EPRS1, ERCC3, ERCC4, ERGIC3, ERH, ERP29, ETFB, ETS2, ETV5, ETV6, EVL, EXOSC1, EXOSC2, EXOSC5, EXOSC7, F12, F13A1, F5, FABP4, FAM120A, FAM20C, FAM24B, FAM3C, FANCE, FANCF, FANCG, FAS, FASLG, FASTK, FASTKD2, FASTKD4, FBL, FBLN5, FBN1, FBN2, FBXL15, FBXL5, FBXO21, FBXO22, FBXO31, FBXO32, FBXO4, FBXW4, FCAR, FCGBP, FCGR1A, FCGR2A, FCMR, FCRL2, FEN1, FEZ2, FGF18, FGF9, FGL2, FHL2, FKBP2, FKBP5, FLAD1, FLNB, FLT3LG, FMNL3, FN3KRP, FNBP1L, FNBP4, FNTA, FOS, FOXC1, FOXC2, FOXJ1, FOXRED1, FSCN1, FSTL1, FTSJ1, FUNDC1, FUT6, FXYD2, FXYD5, FYN, FZD3, G0S2, G6PC1, G6PD, GAA, GAB2, GABARAPL1, GADD45A, GADD45B, GALK2, GALNS, GALNT12, GALT, GAMT, GAPVD1, GART, GAST, GATD1, GATM, GBP2, GBX2, GCA, GCHFR, GDF5, GDI1, GEMIN4, GEMIN8, GGA2, GIMAP6, GJB4, GLDN, GLO1, GLS, GLT1D1, GMEB1, GML, GNAI3, GNG12, GNG7, GNGT2, GNL3, GNPDA1, GNRH1, GNRH2, GOSR2, GOT1, GPAA1, GPATCH4, GPD1L, GPHRA, GPM6B, GPR160, GPR18, GPR68, GPR84, GPS1, GPX7, GRAMD2B, GRAP, GRIN2C, GSK3B, GSPT2, GSTK1, GTF2A2, GTF2H3, GTF2H4, GTF2H5, GTF3C3, GTF3C5, GTPBP8, GUCA1B, GYG1, GYPA, GZMK, GZMM, H1-6, H2AC18, H2AC6, H2AJ, H2BC12, H2BC21, H4C5, H4C8, HABP2, HABP4, HACD3, HACL2, HADHA, HAL, HAPLN3, HARS2, HAX1, HBE1, HBP1, HCST, HDAC1, HDAC8, HDHD3, HEATR1, HECW2, HEMK1, HEMK2, HERC1, HERC2, HIBADH, HIC2, HIF1A, HIGD2A, HINT2, HIRIP3, HK2, HKDC1, HLA-DOB, HLA-DQB1, HMG20A, HMGB2, HMGCR, HOXB2, HOXB6, HOXC11, HPCAL4, HPD, HPS4, HPS5, HPSE, HS3ST5, HSD17B12, HSD17B8, HSDL2, HSF2, HSPA8, HTR6, HTRA1, IARS1, ICAM2, ICOS, ID3, IDH3A, IDS, IER2, IER3, IFIH1, IFIT2, IFRD1, IFT38, IFT57, IGF2BP2, IGF2BP3, IGF2R, IKBKE, IL10RA, IL11RA, IL18BP, IL1B, IL1R2, IL1RAP, IL21R, IL23A, IL2RB, IL32, IL7R, ILF2, ILF3, IMP3, IMP4, IMPDH2, INHBB, INPP5B, IPO9, IQCB1, IQCK, IQGAP1, IQGAP2, IQSEC1, IRAK3, IRF3, IRS2, ITGA2B, ITGAD, ITGAM, ITGAX, ITGB5, ITGB7, ITK, ITM2C, ITPA, ITPK1, ITPR3, ITSN2, IVD, IVNS1ABP, JAG1, JAK2, JAK3, JAZF1, JDP2, JMJD1C, JUN, KARS1, KCNE5, KCNJ15, KCNK15, KCTD1, KCTD5, KHDC4, KIAA0319L, KIAA0586, KIF1B, KIF3C, KIFAP3, KIFC1, KLF12, KLF15, KLF3, KLF4, KLF5, KLHL15, KLHL2, KLHL22, KLHL3, KMO, KNTC1, KPNA4, KPNB1, KRT10, KRTCAP2, KYNU, LAIR1, LAIR2, LAMP2, LARS1, LAT, LAX1, LBH, LCK, LCMT1, LCMT2, LCN2, LDHD, LDLRAP1, LEAP2, LEF1, LEPR, LEPROT, LETMD1, LFNG, LGALS1, LGALS2, LHFPL2, LHX3, LIG1, LILRB2, LIME1, LIN7A, LIPT1, LLGL2, LMAN1L, LMNA, LMNB1, LMTK1, LMTK2, LONRF1, LPIN2, LRCH3, LRFN3, LRG1, LRIG1, LRIG2, LRP1, LRP10, LRP3, LRP8, LRPPRC, LRRC20, LRRC56, LRRFIP1, LRRK2, LRRN3, LRRTM4, LSM2, LSM4, LSM7, LTA, LTB, LTBP3, LTBP4, LTO1, LTV1, LUC7L, LY9, LYSMD4, M6PR, MACO1, MACROH2A2, MAD1L1, MAF, MAFB, MAL, MAML3, MAN1A1, MAN1B1, MAN2A2, MANEA, MANSC1, MAOA, MAP1LC3B, MAP3K2, MAP3K4, MAP4K1, MAPKAPK2, MARCKS, MAT2A, MATK, MAX, MBD1, MBD6, MBNL3, MBOAT2, MBTPS1, MCCC1, MCEE, MCEMP1, MCHR2, MCL1, MCM3, MCM7, MCOLN2, MCRS1, MCTP1, MDC1, MDH1, MEA1, MECR, MED19, MEFV, MEGF9, METTL1, METTL2A, METTL3, MFGE8, MFSD1, MGAM, MIB2, MICA, MICAL2, MIER1, MIF, MINDY1, MIS12, MLH1, MLLT6, MLYCD, MMAA, MMAB, MMACHC, MME, MMP9, MPDU1, MPL, MPO, MPP1, MPV17, MRE11, MRM3, MRPL11, MRPL14, MRPL17, MRPL20, MRPL21, MRPL27, MRPL34, MRPL35, MRPL36, MRPL37, MRPL40, MRPL41, MRPL43, MRPL46, MRPL49, MRPL51, MRPL52, MRPL58, MRPS10, MRPS11, MRPS12, MRPS14, MRPS16, MRPS17, MRPS18B, MRPS2, MRPS21, MRPS24, MRPS26, MRPS27, MRPS30, MRPS31, MRPS33, MRPS34, MRPS5, MRPS9, MRRF, MRTFA, MSN, MSRA, MSRB3, MT1F, MT1X, MTA1, MTA3, MTAP, MTBP, MTF1, MTHFR, MTMR3, MTMR6, MTO1, MTPN, MTRR, MTX3, MUTYH, MVD, MXD1, MXI1, MYADM, MYBPC3, MYD88, MYH3, MYH9, MYL9, MYO15A, MYO3B, MYO5A, MYO9A, MYO9B, NAALADL1, NAP1L4, NAT10, NAXE, NBN, NCALD, NCBP2, NCOA1, NCOA4, NCOR2, NCR3, NDEL1, NDRG2, NDST1, NDUFA1, NDUFA11, NDUFA12, NDUFA13, NDUFA3, NDUFA8, NDUFA9, NDUFB11, NDUFB2, NDUFB7, NDUFB8, NDUFS3, NDUFS5, NDUFS7, NDUFV1, NEDD8, NEDD9, NEK8, NELL2, NFE2L2, NFIA, NFIL3, NFIX, NFKBIZ, NFS1, NFX1, NGRN, NIF3L1, NIP7, NIPBL, NKG7, NKTR, NLRP3, NMB, NME1, NME3, NME6, NMT1, NMT2, NMUR1, NNMT, NOL11, NOL6, NOL9, NOLC1, NOP53, NOSIP, NOTCH2, NPHP3, NPL, NPM3, NPR1, NPTN, NR2C1, NR4A2, NRCAM, NSD3, NSMAF, NSMCE1, NSUN5, NT5C, NT5C2, NTHL1, NUBP2, NUDC, NUDT1, NUDT16L1, NUDT2, NUDT22, NUP205, NUP210, NUP214, NUP42, NUP62, NUP85, NVL, OGFOD1, OGFRL1, OGG1, OGT, OLFM4, OLIG2, OPA3, OPN3, ORM1, ORMDL3, OSBPL1A, OSBPL3, OSBPL8, OSGEP, OSGEPL1, OSM, OXA1L, OXCT1, OXER1, OXTR, P2RX1, P2RY11, PACSIN1, PACSIN2, PADI4, PAFAH1B3, PAFAH2, PAICS, PAK1, PAK2, PALS1, PANX2, PAOX, PAQR3, PAQR6, PAQR8, PARP15, PARP8, PARP9, PASK, PBX4, PCBD1, PCBD2, PCGF5, PCMTD1, PCMTD2, PCNX1, PCSK7, PDCD1, PDCD2, PDCD5, PDCD6, PDCL3, PDE5A, PDE6B, PDE7A, PDGFC, PDHA1, PDIA6, PDIK1L, PDK3, PDK4, PDLIM7, PDPR, PDRG1, PDXP, PDZD8, PEAR1, PELI1, PELI2, PEMT, PEX1, PEX11B, PEX16, PEX5, PFDN1, PFKFB4, PFKP, PGBD1, PGD, PGLYRP1, PGLYRP4, PGM3, PHB1, PHB2, PHC2, PHF11, PHF19, PHF2, PHF21A, PHIP, PICALM, PIGN, PIN1, PINK1, PIP4P2, PJA1, PJA2, PLAAT4, PLAC8, PLAU, PLAUR, PLCB1, PLCH2, PLCL2, PLD1, PLEK2, PLEKHA1, PLEKHB1, PLEKHF1, PLEKHG4, PLOD1, PLOD2, PLPP5, PLPPR2, PLSCR1, PLSCR3, PLXDC2, PLXNC1, PMPCA, PMS2, PMVK, PNOC, POGK, POLR1C, POLR1D, POLR1E, POLR1H, POLR2D, POLR2H, POLR2I, POLR2L, POLR3A, POLR3K, POLRMT, POMGNT1, POMT1, PON1, POP5, POP7, PPA1, PPAN, PPARA, PPAT, PPIE, PPIH, PPIL1, PPM1A, PPOX, PPP1CA, PPP1R13B, PPP1R14D, PPP1R15A, PPP1R1C, PPP1R8, PPP3CC, PPP3R1, PPP4R1, PPRC1, PPWD1, PQBP1, PRAM1, PRCP, PRDX1, PRDX4, PREPL, PREX1, PRH1, PRKAB2, PRKAR1B, PRKCQ, PRKX, PRMT1, PRMT6, PROS1, PRPF19, PRPS1, PRR3, PRR5, PSCA, PSD3, PSG9, PSMA5, PSMB5, PSMB7, PSMC4, PSMD10, PSMD8, PTAFR, PTCD2, PTEN, PTGDR, PTGES2, PTGR3, PTGS1, PTGS2, PTP4A1, PTPN12, PTPN4, PTPRCAP, PTPRF, PTRH1, PUM3, PURA, PUS1, PUS7, PWP1, PXDN, PXMP2, PYGL, PYHIN1, PYM1, QDPR, QRSL1, RAB11FIP1, RAB11FIP3, RAB1A, RAB20, RAB27A, RAB28, RAB31, RAB32, RAB33A, RAB36, RAB3IP, RABAC1, RABL3, RACK1, RAD23B, RAD51C, RAD52, RAI1, RALBP1, RALGPS1, RANBP1, RANGAP1, RARA, RASA3, RASSF1, RASSF2, RASSF3, RB1CC1, RBM14, RBM4B, RBM5, RBMS1, RBP7, RCC2, RCE1, RCL1, RCN3, RDH13, RECK, REPIN1, REPS2, REST, RETSAT, REXO4, RFWD3, RFX2, RGL2, RGR, RGS12, RGS18, RGS2, RHAG, RHOA, RIC3, RILP, RIMS3, RIOK2, RIOK3, RLF, RNASEH1, RNASEH2A, RNASEL, RNF10, RNF11, RNF13, RNF148, RNF5, RNF8, RNPS1, ROCK1, ROPN1L, RORC, RP9, RPA2, RPAIN, RPGR, RPL12, RPL13A, RPL19, RPL22, RPL23A, RPL29, RPL3, RPL30, RPL32, RPL39L, RPL4, RPL8, RPLP0, RPP21, RPP25, RPS15, RPS2, RPS3, RPS4X, RPS5, RPS6KA5, RPS9, RPUSD2, RPUSD3, RRAGD, RRS1, RSL1D1, RSPH14, RTL8A, RTN3, RUVBL1, RUVBL2, RXRA, RXYLT1, RYBP, RYK, RYR1, S100A12, S100A4, SAE1, SAMD3, SAMD8, SAMSN1, SAP30, SARM1, SARS2, SBF1, SBK1, SCAMP3, SCAND1, SCGN, SCML1, SCRN1, SCYL2, SDCBP, SDF2L1, SEC14L1, SEC22C, SEH1L, SELENOK, SELENOM, SEMA3E, SEMA4F, SERGEF, SERINC1, SERPINA1, SERPINB1, SERPINB8, SERPINF1, SERPINH1, SESN3, SETDB2, SETMAR, SF3A3, SFI1, SFTPA1, SH2D1A, SH2D1B, SH3BGRL2, SH3GLB1, SH3GLB2, SH3PXD2A, SHMT2, SHQ1, SHROOM4, SIAH2, SIDT1, SIGIRR, SIGLEC5, SIPA1L2, SIRPB1, SIRPB2, SIRPG, SIRT4, SIRT5, SIT1, SKAP1, SKAP2, SKIC8, SLAMF1, SLAMF6, SLC11A1, SLC12A6, SLC13A4, SLC16A10, SLC19A1, SLC22A15, SLC22A4, SLC23A2, SLC24A3, SLC25A15, SLC25A26, SLC25A37, SLC25A4, SLC25A42, SLC25A5, SLC26A8, SLC28A1, SLC2A14, SLC2A3, SLC2A4RG, SLC2A8, SLC31A2, SLC35H1, SLC37A4, SLC38A1, SLC39A14, SLC39A5, SLC40A1, SLC41A1, SLC41A3, SLC49A4, SLC6A13, SLC6A6, SLC7A6, SLC7A6OS, SLC8A3, SLF1, SLFN13, SLK, SMARCD1, SMN1, SMPD3, SNAPC2, SNN, SNRK, SNRPA, SNRPA1, SNRPC, SNRPD3, SNRPF, SNRPN, SNU13, SNX1, SNX10, SNX17, SNX25, SNX3, SNX4, SOCS2, SOCS3, SOD1, SORL1, SOX4, SOX6, SOX8, SP100, SP3, SP8, SPAG7, SPAG9, SPATA16, SPATA20, SPCS1, SPG7, SPINK2, SPOCK2, SPON1, SPTA1, SQOR, SRGN, SRM, SRP14, SRPK1, SRPRB, SSR2, SSR4, ST6GAL1, ST6GALNAC6, STAG2, STAMBPL1, STAP2, STAT3, STAT5A, STAU1, STIP1, STK25, STK3, STK40, STMN1, STOM, STOML2, STT3A, STUB1, STX11, STX6, STXBP5, SULF2, SURF1, SUSD3, SUV39H1, SVIL, SYN2, SYT7, SYTL2, TAF6L, TAOK1, TARBP1, TARBP2, TAS2R10, TASP1, TBC1D24, TBC1D4, TBCA, TBL3, TBP, TBR1, TBXAS1, TCEA2, TCEA3, TCF4, TCL1A, TCN1, TCP11L2, TENT5C, TEX10, TEX261, TEX264, TFB1M, TFB2M, TFDP1, TFPI, TFPT, TGDS, TGIF2, TGM3, THAP11, THAP7, THBS1, THG1L, THNSL1, THYN1, TIMM22, TIMM44, TIMP2, TINF2, TIPE1, TJAP1, TJP3, TLE4, TLE5, TLN1, TLR2, TLR4, TLR8, TM2D2, TM7SF2, TM9SF2, TMC6, TMCC2, TMCC3, TMED2, TMEM101, TMEM107, TMEM109, TMEM116, TMEM119, TMEM121B, TMEM134, TMEM14A, TMEM154, TMEM18, TMEM41A, TMEM42, TMEM50B, TMEM63A, TMEM88, TMEM9, TMEM91, TMEM97, TMIE, TMSB10, TMTC3, TMTC4, TNFAIP2, TNFAIP3, TNFRSF10A, TNFRSF10C, TNFRSF12A, TNFRSF13B, TNFRSF17, TNFRSF18, TNFRSF1B, TNFRSF25, TNFRSF4, TNFSF10, TNFSF13B, TNIP1, TOMM22, TOMM40, TOP1MT, TOP3B, TP53BP2, TP53I11, TP53I3, TP53RK, TPM2, TPST1, TRAF2, TRAF3, TRAF3IP3, TRAM2, TRAP1, TRAPPC2, TRAPPC6A, TREM1, TRIB1, TRIB2, TRIM29, TRIM32, TRIM37, TRIM67, TRPC1, TRPV2, TRRAP, TSC22D1, TSC22D3, TSEN2, TSEN34, TSEN54, TSFM, TSLIG3C, TSPAN3, TSPAN31, TSPAN9, TSSK3, TTC17, TTC4, TTC5, TTC9C, TTF2, TTLL1, TUBB, TUBG1, TUBG2, TUBGCP5, TUFT1, TULP4, TUSC2, TUT4, TUT7, TXK, TXLNA, TXNDC12, TXNL4A, TYSND1, U2AF1L4, UBA52, UBAP1, UBASH3A, UBE2D3, UBE2F, UBE2G2, UBE2H, UBE2L3, UBE2N, UBE3C, UBIAD1, UBL7, UBN1, UBQLN1, UBQLN4, UFC1, ULK1, UNG, UQCRH, UROS, USP10, USP21, USP32, USP37, USP5, USP9X, USPL1, UST, UTP14A, UXT, VAC14, VAMP3, VAMP8, VASP, VCF1, VCL, VEGFB, VILL, VIM, VKORC1, VNN1, VNN2, VPREB1, VPREB3, VPS13A, VPS25, VPS72, VWF, WAC, WAS, WASF3, WDFY3, WDR12, WDR19, WDR24, WDR26, WDR27, WDR4, WDR46, WDR5, WDR53, WDR54, WDR59, WDR5B, WDR6, WDR73, WDR77, WFS1, WIPF1, WIPI2, WNK1, WNT10A, WWC1, WWP1, XK, XPO5, XRCC3, XYLT2, YPEL5, ZAP70, ZBTB20, ZBTB5, ZC3H12B, ZC3H14, ZC3HC1, ZCCHC2, ZCCHC3, ZCCHC8, ZDHHC16, ZDHHC23, ZDHHC8, ZDHHC9, ZFP3, ZFP36L1, ZFP90, ZFTRAF1, ZHX3, ZIK1, ZMAT3, ZMYND15, ZMYND19, ZNF10, ZNF133, ZNF134, ZNF135, ZNF16, ZNF160, ZNF169, ZNF17, ZNF175, ZNF177, ZNF202, ZNF211, ZNF22, ZNF224, ZNF232, ZNF234, ZNF235, ZNF239, ZNF248, ZNF250, ZNF256, ZNF264, ZNF275, ZNF3, ZNF30, ZNF329, ZNF337, ZNF33A, ZNF346, ZNF395, ZNF415, ZNF416, ZNF418, ZNF419, ZNF426, ZNF438, ZNF439, ZNF443, ZNF483, ZNF500, ZNF512, ZNF514, ZNF526, ZNF529, ZNF530, ZNF540, ZNF548, ZNF552, ZNF559, ZNF562, ZNF566, ZNF573, ZNF576, ZNF581, ZNF589, ZNF593, ZNF606, ZNF615, ZNF618, ZNF621, ZNF671, ZNF688, ZNF689, ZNF691, ZNF696, ZNF7, ZNF74, ZNF76, ZNF77, ZNF83, ZNF875, ZNHIT2, ZRANB1, ZSWIM3, ZWILCH

Column: 11658_2026_988_MOESM6_ESM.xls-S4-Supplementary_Table_S4_Model_genes_of_113_machine_learning_algorithms
Genes (25): ADAMTS17, ADGRE3, ARSA, BLK, CDK10, COL17A1, CTSZ, FAM20C, FXYD2, GALNS, H4C8, HABP4, KLHL2, LTBP4, MAP3K2, MGAM, MPO, NOTCH2, PAK1, PRCP, PTGDR, SLC19A1, SLK, TNFSF13B, VIM

Column: 11658_2026_988_MOESM6_ESM.xls-S7-Supplementary_Table_S7_632_genes_corelated_with_SLK_in_the_training_datasets
Genes (625): AASDHPPT, ABAT, ABHD5, ABI1, ACSL4, ACTR3, ADAM10, ADGRF3, ADNP, AFTPH, AGL, AGTPBP1, ALDH1A1, ALG5, ANKMY2, ANKRD27, ANKRD39, ANP32A, ANXA3, ANXA4, APAF1, APBA3, APOBEC3A, AQR, ARFGEF1, ARFIP1, ARHGAP25, ARID2, ARID4A, ARL13B, ARL6IP5, ARMC1, ARPC5, ASB8, ASCC3, ATAD1, ATF1, ATP11B, ATP5F1C, ATP6AP2, ATP6V1C1, AZI2, B3GAT3, BAG4, BARHL1, BIN2, BIRC6, BLZF1, BMP2K, BRF1, BRWD3, BTBD1, BTBD10, C1GALT1, C1QTNF6, CAND1, CASP1, CASP14, CAST, CAT, CBL, CBX1, CCBE1, CCDC47, CCDC57, CCNG2, CCPG1, CCT6A, CD164, CD302, CD53, CD58, CD63, CDC50A, CDC5L, CDKN1B, CEP57, CEP63, CHD1, CHD6, CHSY1, CHUK, CIAO2A, CLIP1, CLTC, CNBP, CNFN, CNIH4, CNOT8, COG3, COG5, COMMD8, CPEB3, CPNE8, CPSF2, CPSF3, CTR9, CTSS, CUL4A, CYB5R4, CYRIB, DAAM1, DBR1, DCLRE1C, DCTN4, DDX59, DECR1, DEGS1, DEK, DENND10, DENND4A, DHFR2, DHX15, DHX29, DICER1, DLD, DMC1, DMTF1, DMXL1, DNAJA2, DNMT3L, DOCK11, DOCK8, DPF3, DPM1, DPP8, DPYD, DR1, DTWD2, DUSP11, DYNC1LI1, ECHDC1, EDEM3, EED, EEIG2, EIF2S1, ELOVL5, ENPP1, EPS15, ERGIC2, ERMAP, ESCO1, ESD, EVI2B, EXOC1, EXOSC3, F11R, FADD, FAM120A, FAM8A1, FAS, FBXO28, FBXO3, FBXO30, FBXO38, FBXO8, FCGR3A, FCGR3B, FCHO2, FCHSD1, FETUB, FGFR1OP2, FH, FKBP3, FLI1, FLYWCH1, FNDC3A, FRG1, FRY, FYB1, FZD7, GABARAPL2, GAMT, GAPVD1, GBP3, GCKR, GCNA, GDI2, GDPD1, GET1, GFM1, GIMAP1, GIMAP2, GIMAP7, GLRX, GLRX2, GLT8D1, GMFG, GMPR2, GNA13, GNAI3, GOLGB1, GOLPH3, GOPC, GPBP1, GPHB5, GPKOW, GPS1, GTF2H1, GTF2H2, HADHB, HAT1, HCCS, HCFC2, HDAC2, HDAC4, HDHD2, HEBP2, HECA, HERC4, HERPUD2, HHEX, HIF1A, HIGD1A, HK2, HLA-G, HMGB1, HMGB2, HMGN2, HOOK3, HOXD3, HPS1, HS2ST1, HSDL2, HSPA1A, HSPA4, HSPBP1, HTR2A, HYCC2, IBTK, IER3IP1, IFI16, IFT74, IGF2, IKBKB, IMMT, IMPA1, ING4, IQGAP1, IQGAP2, ISOC1, ITGAV, ITM2B, JAK2, KBTBD7, KCTD18, KIDINS220, KIF21A, KLF3, KLHL2, KLHL27, KPNA3, KPNB1, KRCC1, KRT18, KYAT3, LACTB, LAMP2, LAPTM4A, LARP4, LCOR, LEMD3, LGALS8, LIG4, LIN7C, LMBRD1, LMO2, LMO4, LPIN2, LRRC40, LRRC57, LRRK2, LSM6, LY75, LYPD3, LYPLA1, LYSMD3, LYST, MAF1, MAN1A1, MAN2B2, MANBAL, MBD4, MCTS1, ME2, MEGF9, METTL6, MFSD1, MGA, MIB1, MINDY1, MINDY2, MINPP1, MLKL, MMP15, MORC3, MORF4L1, MOSPD2, MPHOSPH10, MRPL15, MRPL16, MRPL18, MRPL19, MRPS35, MTDH, MTF2, MTMR4, MTMR6, MTPN, MTR, MTREX, NAB1, NANS, NARS1, NCF2, NEDD4L, NEDD9, NFYB, NIPBL, NIPSNAP2, NKAP, NLE1, NLK, NMI, NOC3L, NOL8, NPTN, NR1H2, NR3C1, NT5C2, NUDCD2, NUFIP2, NUP107, OBP2A, OCIAD1, OMA1, OSBPL11, OSBPL2, OTUD6B, P2RY13, P2RY14, PABIR1, PAPOLA, PAPSS1, PARP9, PC, PCGF6, PCM1, PCMTD1, PCNA, PCSK1N, PDCD10, PDK4, PDPN, PEMT, PGK1, PHF14, PHF20L1, PHF23, PHF3, PHIP, PICALM, PIGV, PIK3AP1, PIK3C3, PIK3CA, PIK3CG, PKN2, PLA2G4A, PLAGL1, PNN, POLR2B, POP4, POT1, PPCS, PPIG, PPM1B, PPM1D, PPP1CC, PPP1R12A, PPP2CB, PPP2R3C, PPP3CA, PPP4R1, PPP4R2, PPP4R3B, PRKAA1, PRKAR1A, PRKAR1B, PRP4K, PRPF18, PSG9, PSMA3, PSMA4, PSMC6, PSMD14, PSTPIP2, PTBP2, PTGES3, PTMA, PTPN12, PTPN22, QTRT2, RAB10, RAB21, RAB33B, RAB8B, RAD21, RAMAC, RANBP2, RAP1B, RAP1GDS1, RB1CC1, RBBP7, RBM25, RBM38, RBX1, RDH11, RECQL, REEP4, RFK, RHOA, RIC8B, RICTOR, RMI1, RNASEL, RNF130, RNF149, RNF20, RNGTT, ROCK1, RPGR, RPL3L, RPL7, RPN2, RPS6KA3, RPS6KC1, RRM2B, RSBN1L, RTN4, RUMY1, S100PBP, SACM1L, SACS, SAMD9, SAP30, SAR1A, SBNO1, SCYL2, SCYL3, SDHD, SEC23A, SEC23B, SEC24A, SEC24B, SEC24D, SELENOT, SEMA3C, SENP6, SENP7, SEPHS2, SERINC1, SERP1, SH2D3A, SH3GLB2, SHLD2, SHOC2, SIRT1, SKAP2, SLAMF7, SLBP, SLC30A5, SLC33A1, SLC35A5, SLC38A2, SLC38A6, SLC4A1AP, SLF1, SLFN11, SLTM, SMAD5, SMARCA2, SMARCA5, SMC3, SMC4, SMNDC1, SNAP23, SNW1, SNX10, SNX13, SNX14, SNX24, SOAT1, SP3, SP4, SPAST, SPATA4, SPPL2A, SPRY1, SREBF2, SRP54, SRPK2, SS18L1, SSTR2, ST6GALNAC3, STAG1, STAG2, STARD5, STK3, STK38L, STRN, STX12, STX7, STXBP5, SUCLA2, SYNJ1, TAF5, TAF7, TAMALIN, TANK, TATDN1, TBCE, TBL3, TDRD7, TERF1, THAP1, THUMPD3, TIMM8B, TIPRL, TLR1, TM2D1, TM7SF2, TM9SF2, TMED7, TMEM106B, TMEM50A, TMEM65, TMEM70, TMSB4X, TMT1A, TNFSF13B, TOPBP1, TOR1AIP1, TP53INP1, TRAPPC6B, TRIM24, TRIM56, TRIP12, TRIT1, TRNT1, TSLIG3C, TSNAX, TSPAN18, TSPAN2, TUBD1, TUBE1, TUT7, TXNDC9, TXNIP, UBE2W, UBE4A, UBLCP1, UBQLN2, UEVLD, UGP2, UHRF2, UQCRB, UQCRC2, USP1, USP25, USP38, USP48, USP49, USP8, VAMP4, VCPIP1, VIPR1, VPS26A, VPS36, VPS37A, VPS41, VPS4B, VRK2, VTI1B, WAC, WASHC4, WDR44, WNT8B, WSB1, WSB2, XPO1, XPO4, XRCC4, XRCC5, XRN1, YIPF4, YIPF5, YTHDF3, YWHAG, YY1, ZBTB11, ZBTB3, ZC3H6, ZFAND6, ZFP36L1, ZFYVE16, ZMPSTE24, ZMYM4, ZNF140, ZNF146, ZNF217, ZNF223, ZNF226, ZNF227, ZNF23, ZNF33A, ZNF383, ZNF398, ZNF493, ZNF624, ZNF654, ZNF680, ZNF684, ZNF93, ZNRF2

Column: 11658_2026_988_MOESM6_ESM.xls-S8-Supplementary_Table_S8_List_of_87_genes
Genes (87): ABHD5, ANKRD39, ANXA3, APAF1, APBA3, APOBEC3A, ARPC5, ATP6AP2, B3GAT3, BMP2K, BRWD3, C1QTNF6, CCPG1, CD58, CHSY1, CHUK, CTSS, CYB5R4, DCTN4, DEGS1, DOCK8, DPYD, ELOVL5, FAM120A, FAS, GAMT, GAPVD1, GNAI3, GPS1, HIF1A, HK2, HMGB2, HSDL2, IQGAP1, IQGAP2, JAK2, KLF3, KLHL2, KPNB1, LAMP2, LPIN2, LRRK2, MAN1A1, MEGF9, MFSD1, MINDY1, MTMR6, MTPN, NEDD9, NIPBL, NPTN, NT5C2, PARP9, PCMTD1, PDK4, PEMT, PHIP, PICALM, PPP4R1, PRKAR1B, PSG9, PTPN12, RB1CC1, RHOA, RNASEL, ROCK1, RPGR, SAP30, SCYL2, SERINC1, SH3GLB2, SKAP2, SLF1, SNX10, SP3, STAG2, STK3, STXBP5, TBL3, TM7SF2, TM9SF2, TNFSF13B, TSLIG3C, TUT7, WAC, ZFP36L1, ZNF33A
